Source: Rummagene, which extracts columns of genes from supplementary tables. Genes are given as human symbols even where the study used another organism, and not in the table's order.

Genes (60): FCRL6 IL20RB EBAG9 CCDC134 NEO1 TNXB DNAJC10 UGT1A6 IGFBP7 SH2D1B LRP11 KIR2DL3 UAP1 CFB SDF2 CD96 MICA LSAMP PDE4D B2M C2 HLA-DQA2 KLK3 PDLIM1 MICB FTMT DPEP1 KIT KIR2DS2 KRT5 PNLIPRP1 MDM4 FOLR1 QPCT CTRB2 EEF2K LRPAP1 MMP8 H6PD MSMB GREM1 TGM3 EPDR1 DNAJB11 CD72 DPT RACGAP1 HAVCR2 BTN3A3 MAPK3 CXCL16 CTSH NAMPT JPH4 BTNL9 CXCL2 POGLUT3 GRIA4 ADH7 ASIP
Column: mmc3.xlsx-Sheet1-Protein_symbol

Genes (47): CD72 DNAJC10 UAP1 GZMA ATF6 NRP2 TOR1AIP1 CLEC10A CXCL2 POGLUT1 TGM3 BGLAP NSF IL5RA TIMD4 TMEM9 BTNL3 FCMR BTN3A3 GTF2I NRXN3 UMOD H6PD CREB3L4 CCDC134 CSGALNACT2 BTNL9 FCGR3B CHST15 IGF2R HS6ST1 CSF1R CD93 CD5 GFRA2 RARRES2 EBAG9 FOLR2 FTMT JPH4 RACGAP1 LRP8 CAPG KIR2DL3 NEO1 EEF2K IL21
Column: mmc4.xlsx-Sheet1-Chronic_Lymphocytic_Leukemia

Genes (29): PAK5 GSN PLXND1 GDF3 EPHA1 GAD1 CCL22 NUDC CCL19 LILRA4 CXCL16 ZNF134 ITGA5 RTP4 LYVE1 PGR H1-2 CD244 EPHA2 UBE2I FLT1 ALKAL2 NRP1 CILP GRAP C3orf18 UBE2N LCORL HAO1
Column: mmc4.xlsx-Sheet1-Unnamed_1

Genes (35): CREB3L4 GZMA DSTN IL21 LRPAP1 IL5RA TNFRSF21 BTN3A3 DNAJB11 LOC102724197 NRP2 TGM3 LRP8 DNAJC10 EBAG9 FCGR3B HAAO TNR NOP16 SDF2 CXCL2 CCDC134 TXNDC15 KIR2DL3 H6PD CD8A EEF2K PPP1R8 PARP1 IL15RA TMEM38B CCDC80 LILRB1 NRXN3 SFTPD
Column: mmc4.xlsx-Sheet1-Multiple_Myeloma

Genes (24): HTR2A PLAU SQSTM1 ASGR1 QPCT PRSS22 TXNDC5 WARS1 BMPR1B SHANK3 PIGR PPP4R3A ETV5 FAM241A SERPINE2 CS TXNDC15 IL5RA ADPRH SEMA4A GPC5 PPP3R1 BPIFA1 CCL28
Column: mmc4.xlsx-Sheet1-Unnamed_4

Genes (23): GZMA CXCL2 KIR2DL3 POGLUT1 TNFRSF21 RARRES2 H6PD TGM3 MRC1 CD72 BTNL9 NRXN3 CAPG BTN3A3 EEF2K IL21 LRP8 PLXND1 EBAG9 FOLR2 OCIAD1 TMEM38B PGLYRP1
Column: mmc4.xlsx-Sheet1-Hodgkins_Lymphoma

Genes (14): NSF PMS2 HERC5 LSAMP IGF1R KIT FCGR3B NRG1 BRDT NEK7 PMEL TMEM38B RFK GPNMB
Column: mmc4.xlsx-Sheet1-Basal_Cell_Carcinoma

Genes (14): IL21 PYY TFRC RACGAP1 PCSK7 HSPD1 FAF2 TXNDC15 CD8A IL36A HPGDS TOR1AIP1 ELK3 KLK7
Column: mmc4.xlsx-Sheet1-Unnamed_10

Genes (32): SMOC2 GHRH GRAP2 SELENOS TRIAP1 CLCA1 CD74 VOPP1 CNTN1 HOMER2 CCDC80 EZR ARL2BP VCAM1 MYZAP NR5A2 EPHA5 IDI1 XRCC1 PTK2B LSAMP PMEL NMT1 CSDE1 AKAP7 FGFRL1 HOMER1 UFC1 CBX5 KIT KRT5 UBE2D1
Column: mmc4.xlsx-Sheet1-Squamous_Cell_Carcinoma

Genes (10): BPTF P3H1 PLBD2 ACP3 HPSE RB1 AURKA UBE2N SBSN COL25A1
Column: mmc4.xlsx-Sheet1-Melanoma

Genes (36): IGF2R KIR2DL3 CCDC134 HSPA5 SDCBP2 UAP1 PPT1 EEF2K TWF1 NPTX1 PDE4D ARHGAP45 JPH4 FOLR1 IL36A CXCL11 FTMT HAVCR2 GZMA CSNK1G2 HMOX1 DEFA1 MDM4 LILRB1 PRKCSH GRIA4 PPP1CC CHST15 EFNA4 RACGAP1 TLL1 SPOCK2 B2M TXNDC11 TOR1AIP1 TAPBPL
Column: mmc4.xlsx-Sheet1-Bronchus_and_Lung_cancer

Genes (69): HS6ST1 EEF2K BCHE EBAG9 PTH2 TPP1 PIGR ATF6 TGM3 CD5 NSF SET KIR2DL3 SULF2 SERPINB1 RARRES2 TNFSF15 TIMD4 H6PD SNX8 BGLAP CD72 VSIG2 SEMA7A FCGR3B PLOD2 CREB3L4 NEO1 FAP LRPAP1 PLXND1 LILRB1 BTNL9 APOA4 FTMT TNFRSF1A IGFBP7 CLEC4C C3 APP CCDC134 EMC4 DNAJC10 NRP2 OCIAD1 VCAM1 GZMA TNR CAPG FOLR2 BTN3A3 MFRP NOG ATP1B2 TMEM38B CCL19 UMOD NRXN3 CXCL2 IL21 IL5RA IGF2R CFC1 PPP4R3A GAS6 CD8A RGMB DNAJB11 ADA2
Column: mmc4.xlsx-Sheet1-Cervical_Carcinoma

Genes (36): TWF1 TIMD4 MMP12 FTMT FSTL5 HEXIM2 JPH4 B2M BTN3A3 CXCL10 NDRG1 HAVCR2 CHST15 MDM4 PPT1 APLP2 PRKCSH MDK EBAG9 SDF2 HLA-DQA2 RACGAP1 TOR1AIP1 C1QTNF5 IL36A PDE11A BTN3A1 TXNDC11 ARHGAP45 PDE4D HSPB6 CCDC134 CYB5R3 C2 GRIA4 EEF2K
Column: mmc4.xlsx-Sheet1-Esophageal_Cancer

Genes (38): TGM3 KDR CHST15 APLP2 FTMT NRP2 JPH4 BGLAP BTN3A3 PPT1 HS6ST1 PLXND1 EFNA4 USP25 CD72 EGFLAM IFI16 H6PD IL36A BTNL9 CCDC134 PCNA TMED2 KIR3DL3 TWF1 TNFRSF1A CXCL2 ERBB3 ADA2 IL1A EBAG9 NPTXR TNFSF15 NRXN3 TOR1AIP1 TIMD4 UAP1 RACGAP1
Column: mmc4.xlsx-Sheet1-Pharynx_cancer

Genes (14): LYSMD4 RDX KCNF1 IRAG1 NEURL4 LAG3 GPD1 DAO NCAN HS3ST4 CFAP45 ABLIM3 CPA2 SCGB3A1
Column: mmc4.xlsx-Sheet1-Testicular_carcinoma

Genes (48): GALNT13 F5 CPT1B KRT18 DNASE1L2 FGL2 CNTFR RFK LEPR IDI2 NTRK1 SPEF1 ESM1 ASIP MAT2B PLA2G10 LRFN5 MFRP SSB PSG7 EHF ANXA3 CEACAM20 QKI CLEC2B RRAS DNER FTMT RNASE6 PLEKHA4 PPIC RAB5B PTK2B YME1L1 TAF10 CLSTN1 ISL1 SPINK7 KLK3 EPHB6 APOM CBLN1 RBP1 PIGR CD14 TNFRSF10A DUSP28 HBD
Column: mmc4.xlsx-Sheet1-Pancreatic_cancer

Genes (14): ADAMTS15 FANCL ST13 AREG STXBP6 ASPH BCL2L10 REG4 SPTAN1 DHX58 IGSF3 P2RX6 C5orf63 SEMA4A
Column: mmc4.xlsx-Sheet1-Colorectal_carcinoma

Genes (26): BGLAP NSF CCDC134 CCL19 ATF6 CXCL2 IL22RA2 CD72 H6PD UMOD POGLUT1 PLXND1 IL21 CAPG EEF2K OCIAD1 IGFBP7 EBAG9 BTNL9 RARRES2 TGM3 TMEM38B DNAJC10 NRXN3 KIR2DL3 RNASET2
Column: mmc4.xlsx-Sheet1-Unnamed_29

Genes (46): FOLR2 TMEM38B LRP8 CD8A LILRB1 CREB3L4 CCL19 PPT1 NRP2 TOR1AIP1 BTN3A3 TWF1 RARRES2 ATF6 CAPG CD72 H6PD PLXND1 IL5RA UAP1 IL21 POGLUT1 CXCL2 DNAJC10 RACGAP1 TIMD4 GZMA FCGR3B BTNL9 NRXN3 BGLAP HS6ST1 FTMT IL36A CHST15 EBAG9 JPH4 OCIAD1 NSF CCDC134 IGF2R TGM3 KIR2DL3 UMOD PIGR EEF2K
Column: mmc5.xlsx-Sheet1-Protein

Genes (39): ADA2 STAT3 TMEM38B FTMT CEACAM8 BTN3A3 XXYLT1 TGM3 CXCL16 TGFBR3 KDR IL1R1 FCRL6 GAS6 PLXNA1 SERPINB1 IL12B CRHBP MAPK3 NEO1 LILRB1 ATF6 CD72 GCG SDF2 TNFRSF1A NRP2 ASH2L CDCP1 FOLR2 EBAG9 DNAJC10 KIR2DL3 LCAT SLC5A5 NRXN3 LCT FAP H6PD
Column: mmc8.xlsx-Sheet1-Gene_Category

Genes (17): HPGDS HSPD1 FCGR3B KLK7 LSAMP NEK7 TOR1AIP1 NSF PCSK7 IGF1R PMEL RACGAP1 FAF2 PMS2 BRDT ELK3 IL36A
Column: mmc13.xlsx-Sheet1-Gene_Category

Paper: PMC13576709
